Paper: PMC6614678
Gene lists read by software from the paper's tables and supplementary files (Rummagene). Names were converted to human gene symbols, whatever the organism studied; row order is not kept.

Column: ol-18-02-1669.nxml--mRNA
Caption: expression level was of prognostic value on a number of levels. As indicated in **Table II**  Association between mRNA expression levels of GJA members and the overall survival of patients with gastric cancer at different Tumor-Node-Metastasis stagesGJA1GJA3GJA4GJA10GJA12
Genes (5): GJA1 GJA10 GJA3 GJA4 GJC2
